Paper: PMC11950231
Source: Rummagene, which extracts columns of genes from supplementary tables. Genes are given as human symbols even where the study used another organism, and not in the table's order.

Column: 41467_2025_58166_MOESM1_ESM.pdf-2-Perovskite; 41467_2025_58166_MOESM6_ESM.pdf-0-Unnamed_1; 41467_2025_58166_MOESM6_ESM.pdf-9-In-plane_b_Å
Genes (5): C6 C4A C3 C2 C5
